Paper: PMC10324248 (part 2 of 2)
Source: Rummagene, which extracts columns of genes from supplementary tables. Genes are given as human symbols even where the study used another organism, and not in the table's order.

Column: 13148_2023_1519_MOESM2_ESM.xlsx-Table_S5-Unnamed_9; 13148_2023_1519_MOESM2_ESM.xlsx-Table_S5-Unnamed_10
Genes (515): FLNC, COCH, UAP1L1, SLC29A4, USP6, CRTAM, STARD9, SCN10A, MRPS31, GPX5, CELSR1, DUSP18, CGNL1, CACNA1H, FKBP4, ZNF362, CPLX1, RABL3, ZNF208, CDKN2B, SLC23A3, KIFC3, PHAX, SLC2A3, ELFN1, ZNF44, MS4A8, PIK3R1, BNIPL, CD209, SNRPB, KCNK1, ZNF343, TBX5, OSBPL7, XYLT1, HELZ2, PCDHB8, EPHB6, AREG, PIK3R3, TNFRSF1B, NR4A3, ARIH2, SREBF2, SPOUT1, MYO7B, DIPK1C, TMEM229B, MCUB, DYSF, PPP1R18, TNFRSF6B, ACTMAP, CKMT2, ABLIM3, ETS1, SKIC2, JUN, ANKRD24, P2RX6, PEF1, MOB3A, CCR1, SLC68A1, ZNF23, PCDH10, TCF20, C2CD4A, COL6A3, DDAH1, FBLN1, RNASEH2A, AFAP1L1, ABI3, CYP26A1, HERPUD1, SPAG7, SRL, PPP1R13B, MANEAL, SIGIRR, DMXL2, KYAT1, MYOM3, HOXC9, SRD5A1, RBM11, LIG4, KHDRBS3, OPA3, PDP1, ADD3, LPL, GTPBP4, TM4SF1, INO80D, RTL1, PROSER3, FAM171A2, TTC13, HSPB1, KPNA2, ATP5PB, KCNK13, TIPARP, HSP90AA1, WASF1, SELENOH, REEP4, NHERF1, PTGER4, SPRY4, MAPT, LAYN, CCDC85C, DUSP16, C3orf49, KLF6, SH3PXD2B, BCL6, MAP1LC3B, MOXD1, ARPC2, HOXA1, ZNF395, AMOTL2, C1R, AKAP3, MAPK11, TOR1AIP1, SPARC, SCARA3, IFT122, CDC42BPB, RARRES1, SLA2, FZD4, SAMD4A, PTPN13, MATN3, ZMAT5, PCYT2, DGAT2, FAM20A, CCDC9B, SSH1, SLC3A2, SLC4A4, XRCC2, INSL4, MYADM, ITGA4, TEAD2, ZNF518A, GPR137B, UQCRC1, EDAR, LRRC59, GABRP, PDE6C, LMTK1, RGS5, TGM3, SH2D7, ZNF418, BICD2, BICRAL, RAB15, LMCD1, KRT75, PLOD3, IRX4, BCS1L, ZNF575, CLDN3, LCP2, INHBB, DUSP6, CRMP1, ANGPTL4, KRT24, ZFP62, PTPN5, PLXNA2, ZSCAN31, COQ8A, ACKR4, DHPS, PSD2, MTSS2, SLC24A1, PLEKHO1, CC2D2B, VWA7, TTN, FAM111B, S100A13, RNF103, ZNF524, ADH5, PPP1R12C, CYP4F11, SLC29A3, FOXJ3, DMAC2L, SWSAP1, LRP3, SASH1, HSP90AB1, RSRP1, IL11, CPSF4L, TAL1, SPESP1, RHBDL1, PDK4, PHLPP1, NSMAF, SLC46A1, ESAM, ATP6V1E1, SQLE, MPPED2, SACK1H, CD84, VCAN, RASD2, PLXNC1, RESF1, FERMT2, TEF, SDR16C5, ARHGEF2, ERN1, STOM, IQCK, KLK15, AASS, SYCP3, PPT1, SLC2A4, CAD, PHF11, SPIN1, CX3CR1, PLPP1, PDIA5, SNTB1, RASSF8, MLXIPL, ATP1B2, DOCK9, SEC61A1, ATP23, CFB, GPR153, ZNF532, MANEA, PALD1, APOB, ZNF567, CDC14A, SLCO3A1, LMO1, ZFP36L1, ADAM28, AGFG2, SEC14L1, CLEC1A, FAM171A1, KLHL42, VWA3B, EFR3B, ZNF19, NT5E, DNAJA4, CHCHD3, ING1, DPP4, DNAH6, EFCAB8, DTL, ITK, CAMKK1, NHERF2, SLC35G1, AP5B1, FZD7, NAT1, ETNPPL, NFKBID, ASAP2, MPDU1, RAD51C, HOXC4, SLC1A4, LAMC1, PROSER2, RAB27A, PCNX4, CDCP1, TEAD1, PTPN22, CCP110, MPST, PROM1, RSPO4, SGPL1, PCK2, DDIT4, PVR, TM4SF19, JAM3, ATF5, EEF1AKMT2, ODC1, FAM228A, HES2, MMP1, TBX10, TACC2, FDPS, KLF7, ZNF444, ATOSA, SLC2A5, FAM167A, CYP2B6, SACK1C, SAMD11, CYP3A7, PTDSS2, BCL6B, RETREG3, SORBS1, FUCA2, TYRO3, SLC35B3, LAD1, CCDC167, BTBD10, MICAL2, DENND3, TMEM145, LNX1, CMKLR1, TLE1, EDNRB, CHI3L2, UNC119B, PLCB2, NHERF4, PHYHD1, PRKD3, NDNF, ZNF25, NUAK2, TERB2, KAT2A, ZNF622, USP31, FES, TENT4A, LGALS14, KCNN3, DNAI1, ZEB1, TRPC3, MFSD6, TST, MSANTD2, ABHD4, AKAP7, ZC3H4, E2F2, EPS8L1, NR4A1, STRIP2, MYOZ1, KLF2, TLNRD1, PSEN2, LRRTM1, TRIB2, OPLAH, TGFB1I1, PAQR9, DHCR7, NHSL3, LGALS13, LAPTM4A, HOOK2, KCNMB4, CLPTM1L, CCL2, FFAR4, KDSR, ERICH2, COL18A1, PTAFR, SOSTDC1, SLC4A5, SMAD3, ETV6, ALG5, CST6, BTBD19, TIMM50, LILRB2, PDE9A, IRS1, RBIS, DRD5, SH3BP5, TNFRSF10B, MX2, SIRT4, PNP, POLD4, FGF1, CCRL2, EGF, SLC5A6, ZNF366, KCND3, TLR5, IL1RN, CYP1B1, HTR1B, GFRA2, NPW, PRSS23, NLRP7, IDI1, LACTB2, BPIFB1, SFT2D2, IQCN, KRCC1, CCN1, SLC45A4, SMARCAL1, FARP1, PBX3, OLFML2B, IRS2, STXBP1, ARMC10, PITPNM1, CRTAP, ENPP4, PDE5A, RNH1, PINX1, XBP1, AKAP12, TRIM8, TSSK2, PLSCR4, ZNF93, MLANA, CCDC81, DRD1, FGL2, UQCC1, ADAMTS9, NOTCH4, ANKRD44, SLC17A9, HBA2, FBXW7, TCF4, AARS1, AXL, GPANK1, CNTFR, LRRC17, GCDH, CEP55, RBM20, ACVRL1, SH2B3, ABLIM1, MSLN, PRMT2IP, NADK2, GZMA, SYNGR3, EID2, RUNX3, ISOC2, HAL, TGFB3, TGFBR3L, ZNF613, TMED8, TNNC1, CCL8, LYPD5, ANGPT4, C1orf198, SLC34A3, FBP2, DCDC2C, WDCP, CHMP6, MUC20, UFM1, GPR37, ARRDC3, SLC16A9, HSPH1, MERTK, SHANK3

Column: 13148_2023_1519_MOESM2_ESM.xlsx-Table_S5-Unnamed_15
Genes (484): ANKRD24, ARHGEF2, HOOK2, KCNMB4, RAB15, TLR5, NUAK2, CCR1, ATOSA, TOR1AIP1, MCUB, RETREG3, PTPN13, SLC2A3, CELSR1, ETV6, MLXIPL, TEF, ARRDC3, SIRT4, SCN10A, RSPO4, DMXL2, EDNRB, SQLE, POLD4, CC2D2B, PLSCR4, FARP1, PPT1, SLC45A4, CDC14A, TMED8, SLC29A1, PIK3R1, STXBP1, KCNN3, EFCAB8, PTAFR, ZFP36L1, PROSER2, SPIN1, ALG5, NPW, NR4A1, IRX4, DYSF, ADAM28, INSL4, LACTB2, LIG4, DRD1, DCDC2C, PROSER3, MATN3, TMEM145, SSH1, STARD9, ARIH2, HSP90AA1, PTGER4, FGF1, ABI3, PINX1, ZNF567, BPIFB1, TSSK2, ESAM, OPLAH, CCDC9B, VCAN, TNNC1, ABLIM3, CCP110, GPR137B, SLC29A4, CYP1B1, SLC34A3, BICRAL, NLRP7, UQCC1, IQCK, AGFG2, AKAP7, OLFML2B, TCF4, SPARC, KRT75, PCK2, IDI1, PHAX, KRCC1, CDKN2B, FGL2, ELFN1, FLNC, PHLPP1, CYP3A5, LMCD1, KCND3, PDE6C, BICD2, TEAD1, APOB, CPSF4L, MOXD1, DOCK9, FAM167A, RESF1, CYP26A1, KCNK1, CAD, CHMP6, RAB5C, CLDN3, HOXC9, TCF20, PLEKHO1, CDC42BPB, VWA3B, PPP1R13B, PIK3R3, RTL1, CYP2B6, SMAD3, DPP4, TNFRSF6B, SNRPB, SCARA3, JUN, GTPBP4, LNX1, MYOZ1, DNAJA4, HOXA1, ZEB1, SOSTDC1, CCL8, ATP1B2, BCL6B, FZD4, ETNPPL, NADK2, TM4SF1, ZNF622, KIFC3, FUCA2, WDCP, C2CD4A, HELZ2, KLF2, MANEAL, NR4A3, BNIPL, LAD1, ERICH2, DNAI1, SLCO3A1, SLC3A2, DIPK1C, CX3CR1, IQCN, MS4A8, SACK1H, TNFRSF10B, MMP1, PLOD3, ZNF23, MICAL2, RUNX3, PPP1R18, ENPP4, XRCC2, LPL, S100A13, ISOC2, ANGPT4, FBLN1, PHYHD1, ITGA4, PROM1, CD84, RBM20, TNFRSF1B, CMKLR1, VWA7, SLC2A4, NDNF, SEC61A1, JAM3, PLXNC1, PTPN5, SH2B3, INHBB, CCL2, SGPL1, SRD5A1, SKIC2, SLC35G1, P2RX6, NHERF2, PLXNA2, EFR3B, ACVRL1, STOM, ZNF44, SMARCAL1, MYADM, EDAR, CCN1, EPHB6, MLANA, MUC20, SELENOH, KRT24, CHCHD3, GZMA, TRIM8, PVR, TBX10, MTSS2, RSRP1, AKAP3, MOB3A, TERB2, C1R, DRD5, XBP1, SASH1, PSD2, PCNX4, ZC3H4, AARS1, SPAG7, ERN1, PRSS23, CCDC167, MSLN, SACK1C, RARRES1, FZD7, RBM11, PLPP1, RHBDL1, INO80D, TENT4A, SEC14L1, GPR37, NHSL3, FAM171A1, NT5E, MPPED2, LRRC17, ZNF444, ZNF395, LGALS13, LAYN, E2F2, STRIP2, PCDHB8, FAM111B, SLC23A3, CDCP1, AMOTL2, AKAP12, SH3PXD2B, KLHL42, ZNF93, IL1RN, NHERF4, SLC4A5, CACNA1H, RASSF8, PDE5A, SLC17A9, TACC2, OPA3, FAM20A, PDE9A, FES, MPST, GPR153, MYO7B, TLE1, MANEA, IRS2, ODC1, DDIT4, GCDH, CAMKK1, CD209, PBX3, ABHD4, SPESP1, MSANTD2, ETS1, ZNF518A, KHDRBS3, DTL, PITPNM1, MAP1LC3B, EID2, EGF, ANKRD44, CLEC1A, DUSP16, LRRC59, MX2, AXL, CHI3L2, MFSD6, USP31, NOTCH4, TMEM229B, ZMAT5, FBXW7, HOXC4, TLNRD1, HSPH1, SREBF2, ZFP62, PDP1, BTBD19, ZNF613, LMTK1, REEP4, ZNF362, ADAMTS9, SYNGR3, ASAP2, TYRO3, SLC46A1, LYPD5, RNF103, ARPC2, DGAT2, CPLX1, PDZK1IP1, RBIS, DENND3, PAQR9, BCL6, RAB27A, CKMT2, ZNF575, AREG, HTR1B, DHCR7, SORBS1, GFRA2, PRKD3, RGS5, SLC4A4, KLF7, MAPK11, LMO1, ZNF19, SLC16A9, GPX5, TGFB3, LRRTM1, OSBPL7, PCDH10, DNAH6, SH3BP5, ATF5, RASD2, SLC1A4, SLC24A1, TTC13, LCP2, ING1, TRPC3, NHERF1, CNTFR, ZNF418, DHPS, MAPT, RAD51C, HAL, ADD3, MRPS31, CRTAM, ARMC10, GABRP, CST6, DMAC2L, SHANK3, BTBD10, TST, COL6A3, CEP55, SWSAP1, PCYT2, LRP3, RNASEH2A, TRIB2, FKBP4, IL11, SDR16C5, RABL3, ZNF524, PLCB2, BCS1L, PTPN22, NAT1, LAMC1, KLK15, CLPTM1L, PSEN2, ZSCAN31, XYLT1, SH2D7, ATP23, ABLIM1, ITK, FFAR4, NFKBID, UNC119B, CCRL2, CRTAP, WASF1, ACKR4, TIPARP, FAM228A, SAMD11, IRS1, TEAD2, TGFB1I1, SLA2, PALD1, SYCP3, SLC2A5, UAP1L1, COCH, CCDC85C, PPP1R12C, FERMT2, MYOM3, FAM171A2, ZNF366, KCNK13, TBX5, GPANK1, SPRY4, COL18A1, FOXJ3, AASS, KLF6, IFT122, ZNF343, COQ8A, AP5B1, DUSP6, TM4SF19, AFAP1L1, PDIA5, ATP6V1E1, PHF11, ADH5, PDK4, HERPUD1, DUSP18, HES2, ANGPTL4, CGNL1, SAMD4A, SLC29A3, MPDU1, HSPB1, TGFBR3L, CCDC81, UFM1, SLC5A6, MERTK, SNTB1, UQCRC1, LAPTM4A, SFT2D2, CRMP1, KDSR, SLC68A1, DDAH1, SLC35B3

Column: 13148_2023_Article_1519.pdf-1-Nearest_gene
Genes (19): NSMAF, MEGF10, LRRC28, SLC20A1, TMEM138, SIM1, LMAN2L, NOS1AP, SDK2, SLC12A8, FHIP2A, HAND1, PRKCE, TBX2, UBE2H, PCDHGA8, MEIS2, SUPT3H, NSG1
